Paper: PMC8067126
Gene lists read by software from the paper's tables and supplementary files (Rummagene). Names were converted to human gene symbols, whatever the organism studied; row order is not kept.

Column: nutrients-13-01164.nxml--Gene
Caption: with an intron-spanning assay. The primer sets used in this study are listed in **Table 3**  List of primer sequences for reverse transcription-quantitative PCRHSLLPLATGLCPT1βPDK4GCKGLUT4MPC1UCP3PGC1αMyHC1MyHC2A
Genes (9): ACACA, ACSL1, CD36, DGAT1, DGAT2, FASN, PLIN5, SREBF1, TBP

Column: nutrients-13-01164.nxml--Gene_1
Genes (8): GCK, LIPE, LPL, MPC1, PDK4, PNPLA2, SLC2A4, UCP3
